Paper: PMC9811165
Source: Rummagene, which extracts columns of genes from supplementary tables. Genes are given as human symbols even where the study used another organism, and not in the table's order.

Column: ccr-22-2041_supplemental_tables_1-8_suppts1-8.xlsx-S6-Unnamed_1
Caption: Supplemental Table 1: Antibodies, reporters, imaging order and exposure times used in CODEX imaging. EPCAM, SPP1, CD163 were excluded from downstream analysis due to non-specific staining; Supplemental Table 2: Sequencing metrics for scRNA-seq; Supplemental Table 3: Absolute number of cells detected from each sample per cell lineage; Supplemental Table 4: Differentially expressed genes belonging to respective macrophage clusters compared by site of sample origin. pct.1, pct.2 indicate percentage of cells expressing given gene in the cluster of interest and all other comparison clusters respectively; Supplemental Table 5: Enriched reactome pathways in differentially expressed genes in tumor macrophages; Supplemental Table 6: Gene signatures for Foam cells (Fernandez et.al., 2020, PMID 31591603) and scar-associated macrophages (Ramachandran et. al., 2020, PMID 31597160); Supplemental Table 7: Annotation of differentially expressed genes in CAFs with the components of the matrisome expression program; Supplemental Table 8: Spatial proximity analysis examining whether fibroblasts are more proximal to macrophages than any other cell type  Click here for additional data file
Genes (723): CALM2, RPS18, STK38L, ATP1B3, IGBP1, BCAP31, ITGA4, UBE2D3, RTN4, RPL3, SLC31A2, HLA-DRB1, HNRNPK, OAZ2, MEF2A, HCK, BHLHE41, BCL2A1, SUPT4H1, RPL39, PILRA, CD47, CISD3, RGS19, DAD1, CAT, RPS14, GCA, RGS2, SIGIRR, RPL19, LRMDA, GADD45B, SLC25A6, VPS35, RAB5IF, SH3BGRL3, SARAF, LYZ, MAPKAPK3, LAP3, JAML, EIF3K, NDUFB1, PPIG, PHACTR1, CKLF, RBM3, TMEM176B, PLXDC2, SLC25A5, SERTAD1, ATRAID, RPS3A, SYAP1, LIMS1, NOP10, PDCL3, GAPDH, AKAP9, MANF, HAMP, EEF1A1, TIMP1, VWF, DEFB1, DGUOK, RPL10A, DNAJC4, LRRFIP1, CDKN1B, TASL, RAD23A, PFDN5, DDX46, TUBB, DDIT4, ALOX5AP, EIF3D, CHD1, PCM1, SOCS3, SEPTIN6, NDUFB5, TLN1, RACK1, CLDN1, RNF130, TRA2B, ATF3, PEBP1, BZW1, PLSCR1, PTPN6, BCAT1, LUC7L3, LPAR6, CALHM6, GAPT, TPI1, LIMD2, AIF1, SNRPD2, CNN2, TMBIM4, CD86, DOK2, HADHA, CASP1, NDUFA10, ZFAND5, NOP53, HMGN1, RPL37, SEC13, EIF4A2, RPL23, ATP6V0E1, TKT, IFITM2, KRCC1, ZFP36, MCUB, FBL, RBCK1, SCPEP1, TREM2, RPL22, CPVL, SSR3, CLEC5A, MSN, N4BP2L2, GSTP1, PTPRE, OCIAD1, HNRNPF, RPL18, LGALS3, CLEC12A, ARF4, UBC, CAPG, RPS2, TOMM20, ST13, SYK, PPA1, ARPC2, IFNGR1, SOD1, EPSTI1, COPS9, REL, PDXK, ACTR2, SORL1, MTMR14, SLC2A3, MRFAP1, LAT2, ARL4A, CAP1, COMMD6, DYNLT1, BRK1, PAK2, SERPINA1, EIF3H, MGAT1, C11orf58, RPL13A, LYSMD2, SNX2, EIF5B, RPL9, ICAM3, TNFRSF1A, FAM53C, CD48, TSPO, CASP4, WAS, GLIPR2, UBE2B, IFNGR2, BTG2, RPL27, RPS6, S100A4, CCNI, JMJD1C, TAGAP, HLA-B, ABRACL, PTMS, KCNK6, CEBPD, TMEM165, CNPY3, TRAF3IP3, LARP7, FBP1, MGAT4A, IFI30, PTRHD1, PABPC1, SERPINB1, ARPC5, LST1, NAGK, PRPF40A, TLR7, GLRX, CORO1A, EIF4E2, FCGR2B, LILRB4, LGALS2, RPL27A, CD1D, TIPE2, CLEC11A, SNCA, AREG, BCLAF1, ATP6AP2, RPL36A, PLIN2, PLEKHO1, EIF4A3, PCBP2, DDX5, SNRPF, CMTM3, TPT1, ALOX5, CKS2, SSR2, CSRNP1, EEF1E1, UBA52, ATP5ME, IFI16, EIF3F, MZT2B, NDUFC2, ACAA1, FBXL15, SLC16A3, SEPTIN9, DNAJB6, LAMTOR4, PLAUR, PPP1R15A, JUNB, PLP2, CALR, AOAH, MTHFD2, ARF6, ATP5MG, HMGB2, GRB2, RPS27, PSME1, H3-3B, ISCU, LTB, C19orf53, XRCC5, COX7C, OST4, M6PR, CD37, PPP1R10, CLIC1, EVI2B, TGIF1, RPS20, TAOK3, RPS25, POLR2J3, STX11, MRPL18, SELENOT, KLF4, ITGB2, ARHGAP24, YPEL5, TRAPPC1, RPL4, FCGR1A, KIF5B, POU2F2, IFI27L2, CCNH, SCAF11, DOCK8, TMEM107, TM6SF1, MOB1A, RPL35A, ARPC4, CIB1, ZFP36L2, EIF2A, HSP90AA1, CARD16, FN1, OLFML3, OLR1, CD300A, SF3B5, PARK7, UBXN4, H1-10, MED28, RHOC, PLAAT4, LAIR1, NUDT3, MMP14, CCR2, RPS7, FCGR2A, RPL10, ELOB, ANXA1, HNRNPA3, HLA-DPA1, VASH1, PFN1, COX7A2L, SRA1, PQBP1, LSM7, CHMP4B, DONSON, EEF1D, MGST2, HLA-DRB5, CFL1, EEF2, RPL31, NEK6, RNASE6, SH3KBP1, PLD4, EIF3E, RPL7, ANXA5, BAZ1A, COTL1, LSP1, UQCR11, B3GAT3, TMCO1, TSC22D3, MRPL33, FCER1A, POLE4, CCT3, FAM133B, RPLP1, HACD4, ANXA6, TMEM176A, CHCHD5, RPL14, SSB, PSMD4, PTPN18, CLEC2B, CAMK1, HNRNPA2B1, OXA1L, PIGS, ANKRD44, MNDA, EIF3M, LGALS1, COX6B1, ATF4, RGS10, SFT2D1, DDX21, LTA4H, RAB7A, KLF3, HLA-DMB, ROCK1, PHPT1, TBXAS1, GPAT3, GNAI2, LSM2, NAA10, FLNA, RPS15A, ATP5MF, CSK, YBX1, NUDT14, CXCR4, ATP5F1D, SERF2, CD83, SON, APOC2, HLA-DQA2, ATP6V1G1, NFKBID, HNRNPA1, BID, VAMP2, MRPL23, PNRC1, PEA15, LAMTOR5, MILR1, S100A10, SF3B1, CD1C, ARL6IP5, RPS12, TMSB4X, TUBA1A, NCF2, FAU, LSM6, CAPZB, CLEC4A, ANXA2, FCN1, ATRX, EDF1, EMP3, YBX3, VAMP8, RPS19, RPS29, NCF1, HSPE1, GPSM3, PGAM1, EIF1B, TAX1BP1, IL1B, BST2, TMEM256, CST3, GAL3ST4, RPS17, DNAJC7, RPL5, INSIG1, CORO1B, HSD17B11, GUK1, RPL6, S100A11, ATP5F1E, STX7, RPL24, ALDH2, RPS13, SHKBP1, HLA-C, MYL6, ACP5, PRELID1, RPS10, REEP5, FABP4, RPS27L, DUSP1, TADA3, PGLS, PRMT9, ATP5MC2, HLA-DRA, PNISR, RPL36AL, SAMD9L, CSTA, FXYD5, SNU13, COX8A, FUS, RPL26, SEC61G, VASP, SPCS3, LTC4S, CCDC85B, RPL32, STK4, POLR1D, LGALS9, LMO2, DUSP2, DNAJA1, LRPAP1, RPL15, LY6E, TCOF1, CHMP1B, RBM39, NDUFB10, UBXN1, EIF3L, ARL6IP4, RTF2, GMFG, LACTB, NUP214, RBM8A, SKAP2, NACA, RPS23, HIGD2A, RPS26, SAMHD1, FCGBP, POLR2J, LCP1, RPL37A, ACTG1, RNASET2, IRF1, RPL7A, NR4A1, PYCARD, RAB1A, RPL29, GSTO1, NIPBL, RPS16, RPS24, ROMO1, SOX4, LPXN, TOMM7, ZNF331, BTG1, ETHE1, EIF4G2, GLA, MEF2C, DEF6, ENO1, RSL24D1, RPL38, SLC3A2, RPL11, RPS9, LSM3, RPL18A, BRI3, RPL30, RPLP2, CYBA, RCBTB2, FOSB, SERP1, LAMTOR2, RPL28, SNRPE, S100A6, H3-3A, RPL8, TNFSF13B, EIF1, WIPF1, NAP1L1, EIF3G, CAPZA2, ERGIC3, TNFSF12, EIF1AX, CCT7, HCLS1, OGFRL1, CYTIP, IFITM3, LAPTM4A, RPLP0, DSE, COX4I1, PET100, ASCL2, HSBP1, MGST3, ANKRD12, RPS15, ADISSP, KLHDC3, IER3, DRAP1, PTPRC, HCST, TMSB10, RNPS1, SNX3, MORF4L1, ATP5MJ, RPS11, ALDOA, HLA-A, APRT, HSPA9, SPI1, RPL17, MIF4GD, SDSL, ARPC1B, SRSF5, SPARCL1, POMP, RPL35, PLEK2, SDS, CDKN1A, SPCS2, ARF5, FMNL1, SELENOK, CLTA, TSC22D4, UBE2E1, PTGES3, HSPA5, STMP1, TMEM219, EIF3A, AP1S2, ZNF385A, SMDT1, EZR, FYB1, HEXA, ANKRD22, CX3CR1, RPL23A, ZYX, CST6, GRN, MYD88, TMEM258, OLA1, HBEGF, FMNL3, ARPC1A, RPL36, GIMAP7, PLBD1, EEF1B2, RPL13, LAPTM5, TMEM14C, GNAS, RPS21, STAB1, TXNIP, KMT2E, CHCHD10, RPS4Y1, RPL41, CD53, HLA-F, VSIR, PTPN2, UQCRH, ACTB, YWHAZ, ERP44, TMEM167A, STING1, BBLN, CSF2RA, JCHAIN, TMA7, SPP1, VMA21, TRIR, BTF3, PSMC5, CDK6, RPS3, F13A1, CCDC12, PDIA3, HSP90AB1, SPN, RPL21, RILPL2, CD52, RAC2, FABP5, PDIA6, C3, RPS5, HEXB, EIF2S3, OAZ1, NFE2L2, MYO1F, PPDPF, SCAMP2, RPS28, IL13RA1, SEC11A, EID1, CACNA2D3, RPS4X, HTRA1, PID1, RPS8, EVI2A, RPSA, IL2RG, CAST

Column: ccr-22-2041_supplemental_tables_1-8_suppts1-8.xlsx-S7-Unnamed_2
Genes (134): C1QTNF6, LOXL2, CTSB, MMP2, P4HA1, SLIT2, SPON2, COL5A1, PODN, MFAP2, FN1, PLXDC1, COL5A2, HTRA3, SULF1, HMCN1, TNFSF13B, FSTL3, TNC, LAMA4, CTSC, COL4A1, GPC6, SERPINF1, VCAN, S100A6, S100A11, MFAP4, SFRP4, EMILIN1, POSTN, ELN, FNDC1, LGALS3, COL6A1, LOXL1, COL3A1, ANXA6, SERPING1, BMP1, CLEC11A, IGFBP7, LOX, S100A4, MMP23B, THBS2, SPARC, MDK, MGP, LUM, LGALS1, PDGFA, CCN2, HTRA1, COL16A1, ANGPTL2, CCL26, FBN1, EFEMP2, GREM1, ANXA5, COL1A1, SRPX2, COL1A2, COL8A1, PTN, EDIL3, SERPINE1, LTBP2, DCN, ADAM12, ADAMTS2, PLXDC2, SERPINH1, THBS1, PLOD2, IGFBP5, P4HA2, ECM2, COL18A1, TGFB1, COL15A1, COL6A2, COL10A1, ANXA4, TGFBI, FBLN2, MMP11, FBLN1, PCOLCE, COLEC11, PRELP, PLXNB2, IGFBP6, MMP14, VEGFB, COL4A2, EFEMP1, CCN1, PDGFC, TIMP2, CCN4, LTBP4, MFGE8, SPOCK1, BGN, LAMC1, COL14A1, PLOD1, CST3, GPC1, ADAMTS12, MXRA5, INHBA, COL12A1, ASPN, TIMP1, TNFAIP6, HAPLN3, LAMB1, CTSK, FMOD, VEGFA, PXDN, LTBP1, CTSZ, FSTL1, CTHRC1, SDC2, LTBP3, COL11A1, LMAN1, COL6A3, AEBP1
